Paper: PMC9894220 (part 3 of 8)
Gene lists read by software from the paper's tables and supplementary files (Rummagene). Names were converted to human gene symbols, whatever the organism studied; row order is not kept.

Column: pnas.2208900119.sd02.xlsx-SKMEL5_MEKi_BRAFi-Unnamed_2
Caption: Dataset S02 (XLSX)  Click here for additional data file
Genes (1486): RTKN, CUL7, MADD, FLNC, MAVS, RNF213, RRM1, MPDZ, BACE2, ZNF670, PAIP1, PICALM, MAPRE2, ELF2, CROT, NUP50, TSLIG3A, ASAH1, DDX46, KLHL12, BTBD2, DSP, MOB1A, CYGB, PALM2AKAP2, DYNLL2, B4GALT1, CLCN7, YTHDF2, PRPSAP1, COPZ1, MT-ND3, KLC4, IMMT, CASQ1, BTF3L4, FBXO32, MYH9, REEP5, IQGAP2, P3H4, TANC1, ITPRID2, GIPC1, SECISBP2, EHD4, STOM, GK2, SIGMAR1, SLC52A2, SLC25A5, CAMSAP2, ITGA7, NCAPD3, DPYS, PARP1, RNF31, GPAM, PEX1, DENND6A, RPL22, PLEC, PIGQ, ATRN, COL7A1, SRP54, OAS3, RNF26, CKS2, ZNF106, SHQ1, SFR1, OPA1, EIF4G2, VEPH1, ALG9, NOMO2, POLR2H, VPS35, SERBP1, APC, EIF2S3, PCNX3, MED20, NBN, MED6, SRP68, RPL5, HEXIM1, MCM5, ELP5, EIF4A1, EPG5, TRIM11, TRPV2, CREB5, SPART, SLC2A13, TIMCC, ATP6V1C1, GNPAT, COA3, RPAIN, KIFAP3, ATR, CCZ1B, IARS1, SENP5, SPAG9, ARID2, MCTS1, POLE, INTS1, ATP6V0D2, CELF1, GNS, EEF2KMT, DNAJA1, ZHX3, PDLIM5, BZW1, HNRNPR, FUBP1, HMGCS1, ATP6V0C, GPN1, TPCN1, MED8, TMED4, IFT172, PKM, CLTC, TIMM17B, JRKL, EIF2B5, ZNRD2, TRIP4, GTF3C2, CCDC88A, MORF4L1, PRRC2B, GMPR, ANKH, ATG13, GOLGA4, DST, BAG5, PCBP2, DNMT1, OGA, GPX1, NAA25, CAND1, SQSTM1, GM2A, HNRNPA1L2, RPL12, VEZF1, ZNF428, SDC3, RPL30, STXBP1, VIM, MITF, CLPTM1, HPS4, SMC3, XPO1, HNRNPK, DUS1L, RECQL, PYGL, TSNAX, COPG1, TCAF1, SLC35H1, PLTP, GGA3, RSBN1L, VPS16, IFI30, HNRNPU, KIF11, UBXN11, ALB, MAP2K7, PPP2R5A, RFC4, CCT7, MOCOS, RB1, TYR, MPP1, RUSF1, HADHA, SSR2, NOB1, DRG1, ABL2, SCAMP2, USP11, MYL6, DAD1, GUSB, SEC23B, NUCLEOLIN, GNB2, QRICH1, NEMF, CLIP1, KIF20B, CTNNA1, GNB5, TRIO, PRPF6, DDX3X, HIBADH, CMIP, GYG2, EHD2, COMMD9, SPHK1, PTBP3, PARP10, RPS21, FBXW8, GNAI3, RIN3, EIF3F, GTPBP4, TGFBRAP1, HNRNPCL1, CUL4B, NOC2L, TPP2, CDC73, PLEKHH1, NUDCD1, IER3, APPBP2, SORCS2, ZNFX1, VPS53, KANK2, PDIA3, NDEL1, ITPRIP, DEK, POLR2A, SF3B1, POLR3D, COMMD6, PBRM1, LRWD1, CTSD, STXBP3, RAB5IF, DDRGK1, ERGIC3, TPX2, ANXA1, MCM4, KDM1A, FARP2, ELF1, TTF2, TRRAP, EPB41L3, BTG1, TSC22D3, SMTN, POLD2, TRIM2, PSMD1, CCNA2, NAB2, ZFP36L2, HSPBAP1, LTAP1, INTS3, COMMD4, KIF1B, CCDC127, FNDC3B, L1CAM, LMNB2, RAB5C, ACTB, TIMELESS, PFDN6, ATP6V1G1, NOP56, RGS10, ELP2, PSMD2, SLC25A32, BLOC1S1, SPTAN1, RAB3GAP1, TASOR, CLIC1, RPS10, EIF2AK2, ATOX1, AQR, TCF12, ATP6V0A1, HSPA8, CSTF2T, CHID1, HSD17B4, SIAH1, PXK, CEBPZ, ANXA2, GTF2H2, RAD21, DEGS1, CSPG4, ZNF326, RSL1D1, NCDN, H1-4, UCKL1, FLNB, CYFIP1, S100A1, FANCD2, DEPDC1B, KDM5A, ATP6V0D1, VPS33A, UBL5, SFI1, CDK5, UBA1, PKN1, FMN1, RPL9, LSM8, RPS7, SORD, TNPO1, LRRFIP2, RNF139, HNRNPA1, ATP2C1, CDK2, ALDOA, TANC2, TBC1D23, CTTN, LRRC59, ODF2L, CDK4, SYNJ1, MED16, UBR2, ATAD1, RPS19BP1, VPS36, BTBD6, PCBP1, SCARB1, ITGB3BP, KCTD3, DHX35, TAP1, INTS15, NUMA1, GNAI2, PLIN2, PRR14L, RPS27A, SNRPB2, RPL13A, GPNMB, URM1, KARS1, XPO4, DNTTIP2, MELTF, MYBBP1A, MIF, DHX29, NDN, ADGRG1, SKP1, PLA1A, ILF3, PHRF1, H2AC20, LPCAT3, UQCR10, CTNNB1, RPS11, SRA1, UBR4, TPCN2, VPS13A, RFX3, APOO, STAU1, FOXO1, NR4A3, PSMD14, ATP1A1, CSNK2A1, SDCBP, CAPN2, SGK1, HDAC10, MYH11, KTN1, YWHAQ, RBM28, RIPK1, EXOSC6, PRUNE2, DDX6, NES, ALG8, SLC38A2, LLPH, GTF2H5, USP16, ARHGAP12, PRAME, NUFIP2, HNRNPH2, NPC1, TFDP2, IFT27, USP14, NCLN, POLA2, SCG5, SACK1H, NENF, ECPAS, HUWE1, RANGAP1, PELP1, MB, SMNDC1, CAP1, DHX9, CAVIN1, POMP, RBM12B, DSTN, DAZAP2, HOXD1, ZBED5, IL6ST, MON2, ANAPC1, FXYD6, DENND11, PSMD8, STT3A, EIF3D, H2BC18, PSME3, UEVLD, GSPT1, VCPIP1, RNASEK, PRPF8, ABCB8, ABHD17B, MAP9, NISCH, SNU13, HRH1, APOL2, CCNE2, MSH2, NMRAL1, ABCA1, MAPRE1, CAPZB, MSH6, NEDD9, TBC1D8B, CLEC12B, EDEM2, ZEB2, POLM, EXT2, SSR4, TMED10, EIF4G1, PREPL, USP7, NDUFB10, ARFGEF1, COPG2, METAP2, SNRNP200, PIGK, RPN1, NPM1, FANCI, PSMD13, MICU2, ANKRD44, RSU1, SEM1, ATG9A, YY1, TRIM23, CHMP4B, UBE2A, BHLHE41, PNMA8A, COPA, PSMD12, SEC61A1, KHDRBS1, AAK1, POLR3G, PLD1, HACL2, IGF1, BAIAP2, SEC11A, CAPZA2, SEC14L1, GRHPR, HSF1, BTD, CIRBP, REXO5, TWF2, PANK2, NRDC, PRDM4, RASSF2, SLC25A13, SLC12A9, DGCR6, PSEN2, SESN1, NOP58, AMDHD2, C3orf38, VIRMA, FNDC3A, FOSL2, NDC80, EFR3B, NBDY, CA3, GANAB, XPO5, THOC2, TNRC6A, SPTBN1, CNPY4, ODF2, BORCS5, SYNE2, GYS1, RPL28, GPKOW, GDF15, UGCG, ZER1, GPR158, NELFCD, NFE2L2, INPP5F, RPN2, TTC28, SCNM1, RASAL2, DAPK3, RAN, ZNF367, MCM7, GPS1, PPP1CA, SLC35B3, CSDE1, CAPN3, NUP160, KIF13A, S100A6, HERC4, AKAP9, LRIF1, PDK4, TMCO4, DCTN1, GTF3C1, PSIP1, TIMM23, AP1B1, EIF1AX, TBCK, SLC1A5, SAMM50, OBSL1, CEP131, RMP64, ENTPD6, RFC5, SF3A1, SLFN5, PTGES3, ARPC1B, SNX9, ATP11C, LIX1L, DUSP4, SPRTN, SPAG16, SLC24A5, AURKA, EMC1, UQCRQ, TCF25, IMP3, CCT5, TCF20, SHMT1, HSF2, RNF40, MAFG, G3BP2, XYLB, MINDY4, CDH19, ICE2, PIK3CB, SUPT6H, CDK5RAP2, NOL6, ADAT1, MESD, DCTN2, RCC2, AMPD2, GGNBP2, ENO3, CMTR2, ZBTB37, SMS, PSMB3, SPTLC2, CTBP2, ATP6V1A, UIMC1, DYNC1LI2, CLIC4, TMED2, PRPS2, CA8, AKAP8L, ISOC2, HYCC1, OGT, TAF2, SLC30A7, EXOSC4, TMEM69, ENGASE, EIF2A, MAD2L2, APPL2, POLR2J3, NUP205, RIOK2, TACC3, SGK3, RMND5B, ORC3, MDN1, TEX10, CCND1, PPP3R1, COPB1, UBE4B, ZBTB38, INF2, TAB1, DAB2, ATP6AP1, ECD, HIF1A, PCLO, ST13, PEX26, GNAS, SYNCRIP, ULK4, GARS1, ARF6, KRT1, BABAM2, FAM199X, WDCP, STX18, WDR18, NSD3, MAP1S, ELMO2, AP3M2, NMT1, ZNF318, PUM3, USP36, CCT4, CPS1, NCBP1, MED19, YTHDC1, VMA12, POLDIP3, PBXIP1, VCP, PDCD7, COX5A, POLR2E, FLOT1, CLP1, XPO6, HECTD1, KLHL20, RPL21, CLUH, ANAPC7, PRKDC, TSPAN16, CHPF, STAG1, MFGE8, CAST, TSEN34, PSMB4, ACSL3, ST7L, PTBP1, GBF1, APEX1, SRGAP2C, UBR5, GOLGB1, CDC42BPA, PCNX4, ETFB, CD99L2, MLANA, XRCC5, SEPTIN7, CCAR1, MAN2B1, CNOT1, UBA2, MAGEC2, TSEN15, ZNF280D, ZBTB7B, RPS2, TUBB, SLC38A10, TRIM65, HMGN4, PROS1, DHRS12, TAOK2, ANP32E, MRPL41, PARP4, CEP250, LUZP1, CYP51A1, CCT6A, TPP1, SPC25, SLC35A3, SLC25A3, KHSRP, NCAPG, HSP90AB1, POLQ, EXD2, GOLPH3, KIF2C, RPS8, IKBIP, PFDN1, BUD23, HLA-E, ACSL4, RMC1, DCPS, PNKP, MDC1, SYNE1, H2AZ2, USP22, MDP1, PARP9, HNRNPA0, HLA-B, TNC, PPP2R1B, USP24, ELOB, COPS7A, SPHK2, CDK12, ARF5, UTP20, ALG3, USP25, ATIC, HSPH1, DUSP23, EIF3H, ATP5MF, OSER1, PDXDC1, KMT5A, MARCKS, FAM174C, RICTOR, PRPF19, DIS3, PLEKHA8, SUGT1, KPNA6, WASHC4, EIF3A, GIT2, RPS5, DNAH6, MED24, MICB, B3GNT2, ZBTB33, RBM42, USP9X, VDAC2, LBR, EFTUD2, CREM, GART, NDUFA11, MGST3, HERPUD1, NPC2, SLC39A4, CAPRIN1, FASTKD4, RCN3, LMNA, PABPC4, UTP25, PDCD10, MT-ATP6, LIMS1, TMEM67, FRYL, TRIM27, SELENON, VAC14, ZNF143, UBE4A, LAPTM5, TBK1, RGL2, ETS1, EP300, YIF1A, RPS19, PUF60, FRG1, VPS13B, TOP1, PABPC1, C2, FBXL3, HNRNPH1, PNN, TRPC4AP, CHST14, CASP8AP2, CPSF1, PARVA, EGFL7, ATP6V1B2, NCAPD2, LEMD2, HNRNPDL, TIMM50, PRRC2C, METTL9, VGF, KPNA2, GPM6B, SON, SMCR8, HNRNPL, ADD1, BACC1, CTBS, GTF2H4, HSP90B1, ZFC3H1, PYGB, S100A13, AHNAK2, NRIP1, CHCHD6, SF3B3, TUBGCP5, TYRP1, EML2, FKBP9, SRPX, DDX47, AHNAK, ZWINT, DUSP6, RDH8, CROCC, TIGD2, IFI6, SLC45A2, SRPRA, BRD8, MGMT, DCUN1D1, TUBA1A, PSMB7, SZT2, RBBP5, EDC4, MAP3K6, CCNDBP1, EPAS1, FAM50A, AAAS, ATM, ZFYVE16, GCN1, AP5Z1, NAA20, EEF2, DDX52, RPLP1, DNMBP, DIPK1B, MRPL43, QSER1, ZNF398, ZNF827, CDC5L, KDM1B, TSG101, URGCP, CAT, MAGEB2, SNX18, BAZ2B, HNRNPAB, DMTF1, TLN1, BICD2, DYNC1H1, KAT14, CHTOP, DNASE1L1, SRRM2, ANAPC2, EPS15, MCM8, MTHFD1, CFL1, TBC1D16, NIBAN2, ATF7, PAQR4, RAB7A, CNOT2, RPL35A, KIFC1, LMO4, ALYREF, ARPC1A, PI15, TOP2A, TMEM60, PSMA4, GOLGA2, ZFR, CCDC14, FLII, OPTN, ITGA3, EIF3L, PMEL, ODC1, SEL1L, EPHX1, XDH, VAT1, DDX17, RRP12, DCT, OS9, SLC27A3, DTX3, NCOR2, TYW2, RTCB, SLC49A4, EXOC4, PGA4, CFAP97, IGBP1, PARN, HS1BP3, CHD8, ERO1A, DISP1, SUPT5H, ZNF274, HEATR5A, RETSAT, RPL13, FANCG, RPS3A, FTO, RNF215, MAMDC2, MTREX, NQO1, AP1G1, CSNK1D, RHOC, SOX10, TLR4, FAM91A1, SLC6A6, AZIN1, CYP2F1, RTRAF, CCNB1, PARP12, MFSD12, OCA2, ABR, REV3L, VPS29, RPS17, WDR7, CNKSR3, SMARCA4, PRKAR1A, MAGEH1, MRFAP1, APOA2, CEP170B, FBXW11, RPL24, TMEM147, XIAP, NUP155, CYB5D1, DCTPP1, ST7, KLHL7, MTOR, PLOD3, DMXL1, ARF3, SPAG7, MAP1B, ADAM10, OSBPL10, PRIM2, DNAJC10, MAF, USP10, FCHO2, RNPEPL1, DDX5, CPSF3, GREB1, AP2B1, ORAI3, BRD4, DNAAF5, ZFYVE27, TMCO1, UBE2Q1, BRD9, RLIM, ZNF777, CLK4, URB1, QPRT, TDRD7, CD99, ARFGAP3, RPL4, NAV2, PIGT, ELOC, NUS1, RPL19, DROSHA, LGALS3BP, ETF1, PIEZO1, RPAP1, PPP4R3B, CRYZ, PLRG1, SFMBT1, DKC1, SCOC, DIP2C, H4C1, ARRDC1, TNRC18, GBA1, BAG6, SNRPG, JAK1, UBE2B, DCTN3, MEN1, RPS23, GAK, DHTKD1, CCSER2, SLC25A38, JMJD6, IQGAP1, AP3D1, PI4KB, KATNBL1, USP39, BRCA2, SRM, ZNF638, MTHFD2, EPM2AIP1, ARFGEF2, TNPO3, CDK2AP1, IRF2BPL, SHC1, HNRNPD, UBA6, UTP4, MRPL19, EIF3I, ATP6V0A4, PHF20L1, YWHAZ, PIR, FKBP15, CD2BP2, CUTA, PPP2R5C, PCNA, EXOC6B, GPR143, S100A8, NOP14, ZFYVE26, ESRRA, CHD7, CPSF2, NKIRAS2, CIB1, TMED3, PET117, WDR19, SCFD1, GOSR1, RIF1, DENND5A, PRELID3B, AARS1, ZNF292, UNC45A, SEC31A, SMARCC1, HEATR6, MAGED2, TRIM37, AKAP1, ATP6V0B, SNAI2, TTR, ABCF2, KYNU, NAT10, PPP6R3, HSPA1A, ATP6AP2, RAD51D, TRMT61A, RASSF8, ASPSCR1, CA14, RIPK4, CGGBP1, NCBP3, RBM8A, FDPS, DHX8, BRAT1, EIF3G, DDX39B, COPS8, NEK6, INTS13, GTF2E2, GRINA, MAP3K2, RBM34, RPS3, GNB4, PRELID1, HEXB, CCNF, PHB1, RANBP2, THEMIS2, PFDN5, ZMYM2, PDE3A, MAGED1, PTGS2, INTS2, EXOC6, MT-CO2, CCT2, ILF2, ISOC1, POLR2C, PDE4DIP, ANKS3, ECE1, SH3TC1, FBXO11, EXOSC2, HNRNPA2B1, SART1, TAF1L, TXNL4A, IRF4, STYK1, EXOC2, PAH, SMPD2, PSMG1, IP6K2, KIF5B, STEEP1, INTS5, PDS5A, HSP90AA1, NDUFC2, PPP1CB, ZXDC, TMEM94, EIF6, RNASEH2A, PRDX4, SENP7, INPPL1, MEGF10, NDUFS5, HSPA2, HDAC1, RNPEP, TSC2, PHF3, GATC, ATF6B, KYAT3, COMMD8, WDR72, SHCBP1, RAB11A, RBBP7, SLC6A1, RBM23, HNRNPLL, ACTL6A, ANKRD52, ZNF622, AAMP, WDR36, UTP3, PIK3C2A, HSD17B14, ANKHD1, RPS6KA3, CRTAP, ZYG11B, LAMB1, LCP1, MYCBP2, PPFIA4, ATG7, FUCA2, FADD, ARHGAP35, ARFIP2, RARS1, NXF1, LONP2, DHX15, APOC3, TRMT2B, NDUFA6, LDHA, RRBP1, BLVRA, ANXA5, SOAT1, TMEM164, COPS6, AHCY, RPL3, PSMB5, HMMR, ANKRD10, RPS16, PFKM, PDCD6IP, CPN1, STX4, CCNB2, USF1, CHD1, NSMCE2, UTRN, GTF2I, SUMO2, CHD4, TKT, POP7, STMN1, NPRL3, EIF4B, RPL23, SLC1A4, IL16, SASH1, DCAF4, ATP2B4, SND1, FASN, AXIN1, SMIM30, RNF20, DCBLD2, NBEAL1, SFPQ, DDX49, HEBP1, YME1L1, EEF1B2, KIDINS220, BCL9, NME2, TMEM214, ITSN2, YTHDF1, MYO10, DLGAP4, IGF2BP3, SIL1, KCNK18, SMYD3, RABAC1, ARHGEF18, DHX36, COL4A5, SP6, UQCC5, BCAP31, IWS1, EEF1A1, EIF3CL, EIF4H, ARPC4, FLNA, SLC75A1, MRPS7, HPD, CPNE8, NONO, SSB, PSMC2, SNX17, ZC3HAV1, MACF1, ANP32B, PSMD7, MRPL44, LPIN1, COL1A2, LSS, PSMA5, SRP14, S100A11, RPL36, LRCH3, H1-0, TMEM9B, SRP72, HNRNPA3, LGALS3, SNTA1, GIT1, H3-3A, SNX30, FBXO21, EIF3E, RBM4B, ZNF713, HSPA4L, NGDN, SF1, TFAP2B, FERMT2, HNRNPM, OTUD5, EIF5A, USP17L2, PTER, TTC19, TYK2, RAD23B, COPB2, ANKRD40, RPL31, IFT57, ABCC2, SECISBP2L, MET, BTAF1, EIF4G3, ASB6, CMTR1, TRIM63, SRXN1, SUPT16H, NOP2, CXCR4, CNDP2, IST1, CSK, RPL23A, DPYD, AFG3L2, TRIM3, UBE2T, ECHDC1, TPRN, RBM39, RPL10A, FNTB, IRS2, OAT, FMR1, NCSTN, CUX1, ASH2L, MED12, DDB1, SIK2, STAT6, CCT3

Column: pnas.2208900119.sd05.xlsx-Sheet1-Gene
Caption: Dataset S05 (XLSX)  Click here for additional data file
Genes (697): PSMA1, TSPAN10, STAM, ANTXR1, PSMD2, LRRK2, BOD1, HPS5, NUDT4B, SLC43A3, MYO6, TMBIM6, CTTN, ABCC2, SEC61A1, PA2G4, ANKRD52, SAE1, TMUB1, DPH1, ANXA5, RFC2, INPPL1, PTTG1, SLC25A46, CAPZB, GTF2A2, XRCC5, PRICKLE3, TOLLIP, RPLP0, TMEM67, C5orf15, DCAKD, BTN3A3, SRPRB, COPZ1, PRKAG1, PCNX1, USP20, TXNL1, TOM1, PSMA2, RPL11, ABCD1, OGT, ABHD17A, MCM6, GINM1, RAD23B, OTUB1, EPN1, TMCO1, PSMD1, NEDD4L, ATP4A, RNH1, CCDC50, VDAC1, GPAA1, NACA, RAN, FBXW5, CLTA, KCTD10, SCRN1, YWHAB, USP13, MICAL1, LAMTOR1, PLBD2, DIP2B, PEDS1, USP5, OCA2, ARHGDIA, COPS7A, CUL4A, GBA1, SLC35H1, FABP5, PTTG1IP, MELTF, RAD18, CIB1, EEF1A1, CUL5, ATOX1, XRCC6, RABEP2, GPAT4, NQO1, VPS26C, TAP2, NEDD4, AHCYL2, ANXA2, SFXN1, ARPC3, SCARB1, SLC24A5, CALCOCO2, TBCA, CD63, PPP4C, DEGS1, ILF2, PEG10, VCP, TMED4, PPIA, TMED9, SLC47A1, DAZAP2, USP32, ZDHHC9, PIP5K1A, CUL3, PHLDA2, SEC11A, GLUL, CNP, RPL9, ELP6, GINS1, UBQLN2, BAG6, WRNIP1, SMARCE1, LAPTM4A, TIPRL, CCT3, SLC9A6, PSMD14, YWHAE, DHCR24, UNC45A, CHMP5, SUMO2, SCAMP4, TOM1L2, HSP90AA1, WSB1, TUBB, SLC45A2, RTL8C, BFAR, NDFIP1, GNAS, CSDE1, ELP5, MIB1, HSPB1, VCPIP1, NSUN5, HNRNPK, ELP2, PSAT1, SLC1A5, ASAH1, TCAF1, ARIH1, SREBF2, SKIC3, SLC3A2, TMEM248, SEC22B, RDX, RPS27A, LPCAT2, JMJD4, PSMA5, DDI2, DAB2, LSS, SIL1, LMNA, PRAME, TBC1D16, MTA2, MAGED2, TFG, CDK2, UCKL1, ANAPC5, TRIB1, HNRNPF, RNF19A, GSDME, CLTC, PLIN2, YWHAZ, DNAJC13, TNFRSF10B, SLC18B1, ALG3, LDHA, AKR1B1, UBXN1, MYO10, RBBP7, SLFN5, DPAGT1, DCUN1D1, NSFL1C, MLANA, CCZ1B, PRDX1, SRPX, ABCC4, UBXN2A, RNF167, SPART, PRKAR1A, PMEL, PSMA4, MKRN1, ATP1A1, NAA10, RPS20, SLC16A4, SKIC8, GPHRA, CTNNB1, ASXL2, AP2M1, SKP1, MOAP1, PTMA, LGI3, ALDOA, S100A6, RAB35, ANKRD13A, TYRP1, RAB5C, PPID, PSMD13, FASN, RPS7, ITCH, UBA1, DRG1, SEC11C, RNF14, ATP9A, NAGLU, RNF31, ERBB3, SMC3, TOM1L1, HTATIP2, SERINC5, S100A10, NDFIP2, TCEAL4, SPCS3, CLUH, EEA1, IGF2BP2, GPR143, NUB1, RRAGD, SRP14, CAPNS1, UBR3, RCHY1, MYL12B, UBE2T, EMC3, SLC15A4, EEF2, DHCR7, SAMM50, SNU13, YWHAQ, RPL15, TPI1, CKB, TLE5, RPL7, SGTB, ENO1, BSG, TXN, TMEM59, FOCAD, RAD21, HUWE1, SYNJ1, VAMP2, SET, MAGEA12, PLSCR1, GNAI3, SGTA, CUL1, PEA15, TRPV2, MSN, CTNND1, ARF3, TKT, P4HB, SPAG9, RPS10, RDH11, NUP155, PSMC1, FDPS, HEATR1, MYO5A, UBA3, SMIM10L1, PIK3R1, TRIM28, PSMB3, SLC16A1, GLA, NUCLEOLIN, METTL9, SDCBP, RASD1, LAPTM4B, PARP10, IGF2BP1, HM13, CERCAM, PPP2R1A, ACBD3, MYSM1, RGS20, GPNMB, RECQL, PTPRM, SLC39A6, PGK1, PPM1G, DDOST, MINDY1, GPS1, H3C1, SLC67A1, SUMF2, PSMD5, RNF114, CYP51A1, BEX4, NES, HNRNPL, TALDO1, DPM1, PSMC3, H2AC11, CBX3, GNG5, ATP6V0A4, WARS1, SC5D, RNF213, AARS1, BCAP31, ATP13A3, AMOTL1, UBE2V1, TTYH3, CEP131, WLS, SNCA, SNX3, IKBKG, SGK1, NDUFC2, CD44, OSTM1, PLOD3, DNAJB6, H4C1, DPY19L4, SMC1A, TBC1D7, NASP, GRB2, SAP18, MCAM, SHTN1, OTUD5, YPEL5, PSMC6, MTX1, SND1, EID1, YIPF3, RCCD1, ZDHHC8, USP14, LAGE3, PSMC4, CSNK1A1, CPSF2, GAPDH, RPL12, RPS15A, ETS1, ATP5PB, RPL7A, EDNRB, RPS16, RNF125, SLC27A3, AHCY, MET, LYPLA1, PABPC1, PROS1, CDC50A, HGS, UBR5, DUSP3, PET100, AP2S1, SEC24C, DNAJA1, PSMA6, POLR2L, PSMD4, MERTK, EIF3I, MIF, PLIN3, ATXN10, MAGEA2, ITM2A, GNB4, PAIP2, ACTBL2, PSMD9, SARAF, HSP90B1, KHNYN, PTPRZ1, PCNA, HAS2, GNB2, RPL37, RNF157, PRPSAP2, TRIM32, HSPA5, DCT, MAGED1, PFN1, HTATSF1, HK2, HSPA2, EIF3D, RPLP2, ATP7A, STOM, DAD1, CD320, GNB1, SUMO4, PPP2CA, HLA-C, RAB1A, NEURL4, TRAPPC3, SCAMP3, PYGL, CCT6A, GJB1, YIF1B, AUP1, SUMO1, TMED10, WDR48, UBE2N, NME1, LGALS3, LGALS1, PDCD6IP, GPI, PML, CFL1, CRTAP, RAC1, CSNK2A1, HMOX1, BABAM2, STAT3, NSG1, IFI35, GGA3, AK2, RAB7A, TFRC, ZFYVE26, SH3BP5, ERGIC3, TSG101, SCAF1, KPNA2, SQSTM1, VIM, EIF2S3, PNMA1, CCT7, PLP1, SLC37A2, IL17RC, COPG1, ACTN1, GSTO1, NUP93, EDF1, NCAPD2, RABGEF1, RAB13, PSMC2, RTCB, TUBA1B, HMGCR, SLC4A2, C5orf22, NEFL, ATXN3, UHMK1, S100A11, PFKFB3, FBXO32, ITM2B, TBC1D15, SPTBN5, EIF3E, IGF2BP3, MCL1, MED25, MYL6, MPDZ, TMC6, CDC42, CLINT1, IMPDH2, SAT2, CHIC2, ITM2C, HSD17B4, ACTR2, UPP1, PKM, NPLOC4, GIPC1, CBX1, ARCN1, PSMB5, CALM1, PIM3, TMX2, CDC16, MPZL1, PEX19, PRKAA1, TRIM63, DSTN, SCAMP1, EPS15L1, HSPA8, PSMB7, CEMIP2, NEDD8, RACK1, PPP1CA, PSMB1, ARL8B, SEC63, MPRIP, SEC14L1, ABCB8, PLEC, FAF1, RPN1, RPS3, DAG1, EIF3CL, SLC19A1, AP1S1, BIN3, HLA-A, WWP1, GALE, SWAP70, PPIL4, RABEP1, CCT8, HLA-E, PRKDC, RETSAT, UBFD1, ACSL3, PPM1B, MACROH2A1, ACTB, PAFAH1B1, FANCI, SCD, MYH10, ACSL4, ANAPC2, NCLN, EIF3B, SLC5A4, EIF3A, SLC26A2, TPR, CYRIB, BIRC6, SLC16A6, UBXN7, PYGB, GMPS, CLIC1, NCKAP1, PPP2CB, AP3S2, PSMA7, ATP2A2, NUP205, NAP1L1, PFDN5, PICK1, DDIT4, COPA, ABCB6, PSMD11, STX7, VAT1, SLC7A5, MUL1, EEF1G, MDH1, GFPT1, EIF5A, PTCH1, ZFYVE16, MYOF, HLA-B, RNF4, PFN2, COPS2, EML3, ATP5MK, DUT, AIFM2, PEBP1, HSPA4, DHX32, RPS21, RAD23A, YBX1, WDR91, MVP, MCM7, EIF4A1, JAG1, SLC38A10, ABCD4, NGLY1, FRYL, ADRM1, ST7, UBE2C, UBE2K, MTR, NEU1, MFAP3L, SSR4, COXFA4, PSMC5, GPAT3, SRSF7, ATP11A, PSMB4, TRAF3, ADGRG1, CHMP4B, EPS15, IMPDH1, MORF4L1, TCEAL8, LMF2, ATP6V1G1, P3H4, PSMB2, PCBP1, PTPN23, SLC1A4
